Gene lists read by software from the paper's tables and supplementary files (Rummagene). Names were converted to human gene symbols, whatever the organism studied; row order is not kept.

Genes (1489): TSNAX, PTOV1, NDUFV2, NME5, STAB2, DUSP6, SLC51B, NUCB2, ID1, ABCG5, TMPRSS2, CRIP3, SLC13A3, ALDOB, KYAT3, ACAT1, MICALL2, UQCRFS1, LPCAT3, UBD, SLC27A6, SLC25A17, CYP2U1, ADIPOR2, MAOB, FGA, HERC5, ST6GALNAC2, TIMP3, RAI2, LTBP4, MCOLN3, VWA8, BBC3, STEAP3, PON1, PANX2, SLC19A2, TUFT1, PROX1, B3GNT3, LDLRAD4, RAB3D, COXFA4L3, ST3GAL2, FOXO1, ATAD2, PIK3IP1, AFP, AMACR, CYP2B6, ESR1, RFX5, GCLC, WWC1, ENC1, LAPTM5, AHR, PLPP5, GADD45GIP1, CNTROB, TMSB10, SARAF, PLIN3, CCNF, ASH2L, SLC25A20, S100A16, ABCA8, TRIO, YEATS2, TTC12, RILP, CACNA2D1, CYP4V2, OLR1, KIF20A, EPCAM, CUX2, SULT1C2, CHKA, TRABD, GIMAP8, GSTZ1, LRRC8A, ACTG2, IL27RA, HGD, FSCN2, C6, ELMOD3, PHKB, VKORC1L1, SLC67A1, ICOSLG, ZBTB47, SRXN1, OAT, RPL9, OPTN, PACSIN3, ASPA, TP53I13, IQCF3, PPM1F, NUSAP1, KYNU, KLRK1, HIGD2A, ZBTB10, ILRUN, EPHB4, DBR1, ACOX2, SLC30A1, PROCR, HTATIP2, BIN1, CBR3, COASY, PPT2, CCNB1, LIAS, KEL, APOF, SREBF1, PLCL2, LSMEM2, RSAD2, SLC68A1, HOMER2, RNF152, FCN1, METTL24, AGMAT, AKR7A2, SMTNL2, ACAD11, IGFBP4, RPL3L, CRABP1, MOXD1, FMO1, ARMC12, CLUH, AKAP5, METTL27, SLC17A4, ACADSB, TOR3A, CRP, SYK, LDLR, XRN2, TACC2, MARCO, HSD17B7, SOAT1, BLOC1S6, AGXT, RLIG1, PANK1, ARHGAP10, ABCC2, CDO1, AUH, TTC17, STAT3, NQO1, ADHFE1, EYA3, GPR153, SEC31B, DBN1, ADSS1, SMC4, LYVE1, NDUFA10, HCAR1, CYP39A1, SPMAP2L, TMED7, NEURL1B, IRF7, VPS36, PTGR3, NTAQ1, EHBP1, PDIA5, LGALS2, BTBD2, BTC, FKBP5, MSR1, BLVRB, SLC45A2, CCDC191, CD276, CXCL14, UBE2QL1, ELF3, TRIB3, ACAA2, IFIT3, TIMM8A, BRF2, UGT2A2, RIBC1, CYP2C18, LDHD, CELF1, IRAK2, WDR64, MYO16, SLC48A1, TAP2, SH2D4A, JDP2, CPOX, IFT88, CPT1A, C8B, MFSD12, CYB5R3, TMOD3, IL20RB, CDHR4, MTURN, VIL1, RHOBTB3, ADAT2, GSTM3, TMPRSS11D, ECHDC3, CCN6, LCN2, HEATR1, ABRACL, PEX11G, KDELR3, TPST1, CAPSL, LST1, WEE1, EPOR, FBXW4, OSR1, FGD3, GSTT1, AMBN, MGST3, HSPA14, TEX30, CD96, DZIP1, SDF2L1, OXSM, PINK1, AZGP1, HGSNAT, AHCY, GABRQ, LMAN2, C6orf89, SLC39A5, SLC44A3, HELLS, CYP26A1, PEPD, CPXM2, PITRM1, ACOT13, SERINC2, RRM2, MMACHC, PC, GNB2, LTC4S, CYP4F3, DNPH1, DISP3, SLC6A20, DPP3, DYM, SLC1A2, ABCA6, SLC2A8, CDKN1A, CYP2E1, ZNF219, SYCE2, RGL3, SOAT2, FBLN1, ZKSCAN1, NUF2, SH3RF1, CDC42EP5, LPIN3, MAD2L1, PIK3C2G, SALL1, PPA1, NAXD, UQCC1, CES3, HAO1, SLC30A5, PALM3, SPART, CD3G, S1PR3, ARHGEF16, MYBL2, CADM1, PEX14, MCRIP2, TSPAN6, NDUFS8, DGAT2, BCL2, PLA2G12A, MCM2, SERPINA11, ICA1, DHTKD1, CFH, HMGCS2, MAPKAPK2, TM4SF5, PSMD8, GPAM, HINFP, ACSF3, HMGN1, CA14, RCC1L, BCKDHA, MICAL2, SRI, HIBCH, GAMT, BBS12, CYP51A1, HMGB2, KLRD1, SERPINA7, SETD7, IL2RG, CDHR3, MORC1, FDPS, MYO6, F9, C1QTNF1, PCCB, SLC38A4, IP6K3, CDCA7L, SESN1, CEP128, GNB4, PCSK6, CLIP2, CASP2, LYAR, DAB2IP, CNDP2, ECSIT, NRG4, SMDT1, SLC25A30, ANGPTL7, CD83, DOCK2, PDIA6, CRELD2, COMT, PCSK9, LRRC23, SCML1, HDDC2, PDZK1IP1, AMIGO2, KCNQ1, NSMF, PITPNC1, FUOM, MAN1C1, UQCRC1, HOPX, PFKFB3, BTG3, ENHO, STS, DRC4, SPP2, SLC6A6, ZDHHC19, GSTA1, FAM131C, SPP1, NINL, TSLP, CD300C, CLDN4, DENND3, CCDC120, KCNJ16, CLDND1, C21orf91, POU2AF1, POLD2, CD247, MPG, INPP1, PDIA3, LAMA3, LHFPL6, UPF2, CDC34, PRR18, RILPL1, LTBR, ASAH2, SLCO2B1, NOCT, URM1, GSAP, LAD1, UROC1, TLR2, MBTPS1, DECR2, SFTPA1, CSAD, ACTR6, SUV39H2, SFRP1, ACSL3, CD9, TMEM91, GNPTAB, GPR19, CAMK2N1, NUAK1, CD8A, ABAT, IDI1, ADAD1, KHK, PTPMT1, YAE1, FAHD2A, CD3D, IKBKG, ACSM4, CPB2, PRKD1, DHRS7, GYG2, PLN, EIF4E3, TNFAIP8, IGLL5, KLHDC8B, PLCB2, CCN2, TAT, ZNF385C, SLC22A5, CDC20, PHLDA3, CLSPN, CTSB, MT1X, CTTN, EPB41L4A, NEK3, ME3, DSC2, CXCL9, PNKD, C11orf86, PIK3R4, OASL, JAG1, TECTB, STBD1, GMPPB, CKAP2, SGPL1, PAQR7, GRHPR, HAGH, SALL2, WASHC4, B9D2, GLTPD2, HSD17B13, ACOX1, ABHD14B, SLC17A1, CCS, DAPK1, AGXT2, PCNA, SUSD4, LAMB1, SYNPO, EIF4EBP3, KIAA0319, SHMT2, RPS19BP1, GHR, GBE1, KCNAB3, SLC22A10, PTPRU, HJV, HSD17B6, EBP, SOCS2, UBAP2, ACVRL1, E2F1, RMDN2, TRMT13, TRIP12, TNFRSF19, PCK1, IL17RB, BRCA1, MLXIPL, HBB, FGL1, UGT8, DMTN, PLIN4, FOS, CTSW, MRPL19, CD84, ISG15, RGS16, TUSC3, CALML4, ZNF418, PCLAF, NKD1, ACSL4, BNIP3, ITPKA, PAPSS2, YDJC, RPS6KL1, ZFAND2B, DNASE2B, XCL1, KCNMA1, RFXAP, DHRS4, HS3ST2, NDUFA3, ZBTB7B, TMTC2, TNF, LYPD6B, CKMT2, REEP5, IFITM1, CRYAB, MYH11, KNG1, SESTD1, FUS, APIP, FARP1, BCKDHB, TMEM135, COL18A1, BDH1, UPB1, ANK3, RIGI, PPP2R5E, MTFR1, CYP2J2, DEPP1, FASN, PRPSAP1, IL2RB, DHX57, MRPL3, TMEM177, CLDN15, ATP5F1B, ALDH6A1, TAGLN, NDUFA2, TMEM186, ITIH4, TET3, CAPN2, AMPD3, GPR39, DIO1, SP2, SLC10A1, ZBTB16, FFAR4, ACY1, PTPRC, BRAP, PIAS2, DDT, BLNK, DFFA, HJURP, SAMHD1, GJB1, GPT2, THOP1, PPL, FJX1, SFXN1, ACAD10, GRTP1, PLK2, MPV17L2, NR2F6, MTX1, FGB, TAP1, CISH, PIPOX, NFS1, NEDD4, ADGRG7, RIPK4, EEIG2, TERF2, C1orf52, S100A2, SEC23A, SLC27A4, CAV2, SLC25A27, ATP8A1, GTF2F2, DBI, ITIH5, ATP5MK, SYTL3, SMIM8, EFNA5, TMEM164, STK10, IL1B, EREG, PSMB9, PBK, PRKD2, MRTO4, UCN3, SLC35E3, HAUS7, UGT1A10, UBE2L6, TUBB, SLC6A12, CMKLR1, CTSV, CCR5, CIDEB, PWWP3B, C2CD2L, TREX1, ARSG, ISOC2, SCML4, OTC, DDX60, PBLD, LPO, INHBA, CCDC137, GATM, BTG1, DOK2, SERPINI1, VRK1, SEMA3B, MRPS27, SOD1, SERPINE2, AQP9, SUCLG1, S100A8, PLCG2, CDK5RAP2, ASPH, FAM81A, TSPAN4, ACADS, KLF6, DPY19L1, SCNN1B, PM20D1, CHCHD10, RCE1, ARAF, AACS, AFM, GBP2, NEK2, PCCA, ENPEP, EVA1A, CABLES1, ATP7B, ZFAND5, KDM4B, PARP14, GSTA3, CES1, NEDD9, IRF4, TMEM123, GCHFR, SLC20A1, CENPO, HADH, RASL11A, SUCNR1, TPRKB, ATP10D, MGAM, FAM110D, RNF2, DMAC1, BCLAF3, PLAC8, GUCA1A, GUCY2F, CD93, SLC6A8, GATD3, UHRF1, FBXO36, CROT, DIRAS3, FOXS1, RNASEL, FOXA2, GOLT1A, HMGA1, ETNPPL, RNFT1, SLC16A5, TDP2, MARCKSL1, GOLM1, CLEC7A, NEMP2, RDH11, CGNL1, FDFT1, PSRC1, ADAM9, SORBS2, ST6GAL1, RFT1, RAP2A, MT1E, RAB6A, NDUFV1, ETFDH, ALDH1A2, LAMC1, VNN1, SUSD3, PRNP, ENTPD3, REEP6, DNM3, TNIK, EFHD2, ALDH2, SPHK1, HEBP2, AVPI1, KCNJ8, CMKLR2, IGFALS, CD151, AOAH, TNFAIP1, FAM107A, ST3GAL6, ABCD3, PAFAH2, NLRC5, UAP1, HPD, SLAMF7, SYBU, FAXDC2, PGC, C8G, MAFF, OGDHL, UGT1A6, IGSF23, CYP26B1, CNN2, GLRX5, SUMO1, HSD3B1, TTC22, CSGALNACT2, ACMSD, PXYLP1, CCL14, PYY, OSBPL7, MAP7D1, AKAP7, GAL3ST1, AP1M1, RNF128, SESN2, TNFRSF9, TENT5A, SNTB1, SLC25A21, CFLAR, TNFRSF12A, OCSTAMP, RARRES1, CNNM2, TUBB2A, BAX, SORD, CRIM1, CCL3L3, SLC25A47, TSEN34, LYSMD2, TIMP1, OSCP1, PLS3, PCP4L1, CMPK2, BUD13, RDH13, DNAJB11, SPATS2L, SLC43A2, CKAP2L, CYP4X1, HSD17B4, CDKAL1, MPDZ, IL22RA1, CCDC198, MBNL3, TARP, CCDC167, BAIAP2L2, TREM2, NDUFA9, TEP1, CCDC158, GRAMD1B, ACAD9, ARSB, RAB34, RHBDD3, MDH2, MSRB1, FUT1, PIM1, PFKFB1, RORA, TSPO, ZNFX1, NELL2, TTC23L, EMC9, CREB3L3, GFER, MTUS1, MET, FCSK, PHYH, CERS4, AKR1C3, GLYAT, TOP2A, MPZL2, MRRF, CXorf38, CCL2, NDRG1, MITF, IVD, HPRT1, DNAJC22, HACD3, ZNF106, CBR1, PLBD2, UTP18, GIMAP4, SMIM1, SDR9C7, RNF39, CA2, DCTPP1, ILDR2, SERF1A, POC1B, PMVK, SLC26A11, AADAC, BCAS4, RSL24D1, GZMH, IFT54, GPX3, KCTD9, MXI1, PRKAB2, GNB5, IFNLR1, CAPN5, ZNF407, IL33, ECHDC2, NNMT, GALM, ADIRF, LIPG, DHDH, SAMM50, RASSF6, PDE4B, ECHS1, IBA57, AIG1, SLC22A1, ARHGAP15, TPRG1L, FGG, GDPD2, UGT1A3, PEMT, SC5D, PTTG1, ALMS1, NPC1L1, ALS2, ATOH8, RPN2, THRSP, PDK4, FGD6, PGGHG, FADS2, FRK, PLB1, SEPHS2, REEP4, CDK1, ARHGAP30, LEAP2, BMP6, IL21, ADGRV1, ERP29, TRPV5, CP, CCND1, TOPBP1, PHB2, PPP4R3A, MSMO1, MKS1, PRDX1, FAM174C, TPSB2, FOLR2, P2RX4, ZBED3, LILRA5, SGMS1, CCDC85C, LGALS1, HPN, KIF4A, TM7SF2, COX15, LGR4, PCTP, MCCC1, PIM2, BAG3, ANTKMT, MKI67, IVNS1ABP, ARVCF, RFK, GBP6, NFIL3, NABP1, RFC3, DECR1, CCNE1, DDOST, RDH16, FMO5, SLC37A1, RETSAT, CHN2, ST13, PHACTR2, DDIT3, CDHR2, AEN, NR1H4, WASHC3, ACP2, AR, TMSB15B, SLC22A3, MANF, RAP2C, LECT2, HLA-G, SACK1F, CFAP96, PDCD4, VSIG10, TRIM8, C19orf25, GBP1, UGT2A1, LAMB3, REC8, PARP12, TMEM63B, ECI1, MMD, TADA1, GZMA, PREP, ACACA, TM6SF1, PRDX6, PM20D2, GNMT, APMAP, TCN1, CLIC1, CHIA, STOM, DDRGK1, TOM1L1, CLDN12, NCF2, PTP4A1, TPCN2, RAD51B, MYO1E, PDP2, CRIP2, RTP3, SERPINF1, CA3, GADD45B, LCK, H2AC18, RAB32, PLP1, FXYD6, CCL8, GNLY, MDK, ACOT12, CYP2A6, GLDC, ZFYVE1, ST8SIA1, IFIT1, TUBA1C, NUDT2, TSPAN5, GBP4, HAO2, SDR42E1, EPSTI1, SERPINA3, MAGED1, SDSL, STMN1, SPATA33, RRAS, SIK1, SELENOW, IYD, GPALPP1, SLC25A38, MTCP1, CXCL2, AK3, CHAC1, ISG20, PLD1, TIGAR, HAMP, FABP5, FAM89A, CYP2C8, LSS, PCID2, TXNIP, SCGB1A1, DERL3, ARMCX6, SDS, RCL1, ANKRD33, PLAT, C5, RCAN3, PPARD, PHYHD1, HSD17B2, STMP1, CD68, POLE, CTTNBP2, GRB7, CCDC24, CYP1A2, MMUT, SAA1, LRG1, EGR1, NAGS, HM13, CCR1, ERP44, ANXA5, KLHL8, KLRG1, INKA2, PTMS, GINS1, MAT1A, DZIP3, GCDH, TMED8, ENTPD5, FLVCR2, PON2, PGLYRP2, BUB1, FBP2, PECR, UGT2B7, SEC16B, JMJD8, C16orf54, ORC6, BATF, LY75-CD302, PRXL2B, RASL10B, FXYD2, A2M, KITLG, MEGF9, TINAG, IFIT2, PRR16, H1-3, MRPS14, SMIM10, CMBL, CORIN, SERHL2, DPEP1, DGAT1, DNPEP, TUBGCP4, ASB4, RGS14, RHOBTB1, PLPP4, COX6A2, PARG, MT3, MT2A, GALP, SHFL, PYGO1, SMS, STARD10, CDC42EP1, LIPC, CSF1, ID4, MCCC2, SLC46A3, ZNF664, MAD2L2, DCLRE1B, SIRT3, COL8A1, NUP62, BUB1B, BLVRA, FAM20A, SHISAL1, RIMS2, HTRA1, ADTRP, DEFB1, AOX1, CDK6, IZUMO1, KDM5A, ARHGAP26, SAP30, DHX58, UGT1A1, ORM2, LCAT, LRRC45, ACADL, LEPR, UNC5B, TRIP6, FOXA3, ATF5, GPT, VPS13D, IMPA2, DDO, SLC25A45, SOD3, CORO7-PAM16, TM4SF4, ANXA1, B4GALT5, UBA7, RASL11B, MCM3, COX6B1, CCL4, STK4, SLC28A1, TSC22D3, PMPCB, INHBC, SPACA1, TUFM, GIPC1, EIF4G3, CD3E, PDHB, NRM, HES1, DTNB, SULT1C3, LOXL4, NCAPH, SERPINF2, HLA-A, LBP, VAMP5, DMBX1, PRDX3, FCRL1, EGLN3, PGRMC2, CCDC71L, HRG, DAPK2, RNF213, ABCG1, SH3BGR, CYP1A1, UBXN8, MTMR7, UQCR11, ESRRA, NAV3, SLC29A3, RAD51, CCDC8, ECH1, CD163, ULK1, ITGAX, APOA2, ETFA, KIF12, GLUL, TFG, NIPAL1, ATF3, PLG, MFSD6, URGCP, NUGGC, SULT1C4, KNSTRN, TMEM70, PTDSS1, VCPIP1, MX1, ALDH1B1, DNAJC17, FOXP4, RCAN1, ST3GAL5, SMC1A, AKR1C1, SLC27A2, PRELID2, CYP27A1, UQCRC2, RNF43, CD2, PPP3CC, LACTB, FOXM1, ACSL1, MCM4, ITGB3, CGAS, AGL, DOCK7, LIN7A, MX2, PPIB, CPN2, TMEM160, SLC27A5, SAA2-SAA4, PDIA4, RASD1, DKK1, METAP1D, DUSP14, MOCOS, HYI, MFSD2A, SYNGR1, TMEM52, HMGB3, STAT1, TMEM125, PDCD1LG2, MUC13, AVPR1A, IFI27L2, MVK, KPNA2, CDR2, FBXW5, TIMM13, THBS1, ME2, IRF3, GNPNAT1, FAM111B, STING1, PSMD5, SULT2A1, PAPLN, IFITM3, BMAL1, KDM4C, PTRHD1, MAP7, MRPL4, MYRF, SLC22A7, RGN, SULT1A4, CYP4A11, NNT, PEX5, GNS, ACSM3, ELMO3, KIFC1, RGS10, SPATA4, DUSP11, CXCL10, RAB17, TM4SF1, P4HA1, SPX, P2RY14, RAP1GDS1, DSCC1, ATXN3, BHLHE40, MKRN2OS, CYP3A4, CEBPB, TCF19, LRRC2, HSPB1, PYCR1, ADAMTSL4, RBM22, MOCS1, ADI1, CDHR5, RDH10, UNC5D, EMC8, RELN, FAM234B, FAM149A, PLP2, TRIM14, EHHADH, EXTL1, FKBP11, HSPB2, ZBP1, BTD, FKBP1B, KLF11, PRAP1, SULF2, PRR5-ARHGAP8, LILRB3, TP53INP2, WNT4, SLC16A4, STARD4, TDO2, PPP1R1B, PHGDH, TSFM, MDH1, ADCY7, MCF2L, SIT1, KLF15, FCGR1A, HMGCL, NUCB1, ENPP1, RAB18, MMP1, PTGR2, CACNA1C, GARNL3, LITAF, KYAT1, HSP90B1, TUBB2B, SLC25A22, MORC3, UBE2C, TSG101, LMNB1, HSDL2, APOC4, AIFM1, ASGR1, SORBS3, C1orf21, MIOX, SLC12A9, CIMIP4, ZSCAN2, SGF29, NCAPG2
Column: 12864_2015_1283_MOESM2_ESM.xls-Table_S2-BlastSymbol

Genes (430): CA2, FOXO3, YWHAG, CAMK2N1, PDK4, ID2, FABP5, COMT, HSP90AA1, PDIA6, APOL6, SLC25A25, ACSM5, MLEC, CALR, DGAT2, PCSK9, MYC, MARVELD3, PDCD1LG2, THBS1, ZBTB10, ABCB4, HCAR1, UBALD1, DNAJC12, GPX3, TLR5, CLDN4, REEP3, AKTIP, CGNL1, ALB, ISCA2, CHKA, ENTPD8, SULT1A1, SREBF1, TFRC, TXNL4B, CCL16, SYCP3, HABP4, LRG1, ITPKA, PYCARD, SLC16A6, MBIP, SLC13A3, MAFF, GNPNAT1, CAV2, CYP2E1, SLCO2B1, MAFB, MEGF9, MYCL, SDF2L1, PSMD14, FADS2, HSD17B13, YAE1, PSMG2, OAZ3, TECTB, CCND2, SPATS2L, CDCA7L, AZGP1, GYS2, PON2, CRYAB, LPO, GPCPD1, CYP4F2, CCDC85C, NMRAL1, ST3GAL6, SOCS1, DIRAS2, RFLNA, PDIA4, HEATR1, SIK1, POSTN, IL33, BTC, TOMM5, PABPC4, FDPS, HJV, ALDOB, DNASE1L1, MTHFS, TTPA, TMEM70, JUNB, UBE2E1, KLF9, ARL2, TAT, PP2D1, YIF1B, CYP1A2, UPF2, TSPAN6, ENHO, IL17D, SLC25A48, MRPS14, HMGCS2, PKD2, CLDN14, ASB4, VPS13D, TUFT1, PDE8B, MAPK6, USP2, MSX1, LRRC2, MYCN, MMP1, DTNB, CHL1, CAV1, GAS2L1, NFKBIA, ZNF106, GLUL, MFSD2A, SPINK2, MTFP1, PALMD, PILRA, MIOX, SPCS1, FETUB, AMDHD1, SCD, GCK, FOXO1, DNAAF6, NNMT, PON1, GAS1, SULT2A1, ACYP1, LAMA3, IER2, COG7, LAD1, SLC2A4, TSPAN12, CRELD2, RPF2, ANKRD9, C1QTNF7, NEK7, SLC20A1, FZD5, ANKDD1B, SFXN1, S100A8, WDR91, PPP1R3G, IFITM2, AACS, LEPR, HSPA8, DERL3, SMLR1, CRP, RGS14, APOA2, BCL2L1, TTC17, CSKMT, TAX1BP3, MED18, HSD17B2, SLC38A1, PRAP1, CDHR3, PGLYRP2, SLC27A4, LOXL4, RHOB, STYK1, TIMM21, GSTA4, BMI1, NCF2, RHPN2, HBM, ATOSA, HSPB2, RNF152, FOS, CYP1A1, PON3, SDS, ALOX5, SERPINB9, ALAS2, BTG2, ANKS4B, APOA4, SLC37A4, FAM131A, LSMEM2, RASL11B, MANF, EPOR, SLC30A10, SLC68A1, HDAC4, HSD3B1, PTPN1, GSTP1, GRAMD1C, MT1A, KRT18, CXCL2, ZFAND5, DHPS, TMEM167A, PPTC7, CLEC4F, SRP9, RAD51B, MX2, SIK3, RBP5, PHGDH, ACSL4, PIK3C2G, CCN6, DZANK1, INSIG1, ADIPOR2, MMRN2, ARG2, CDKN1A, EPG5, AQP9, HYOU1, PROSER2, ABCE1, PYY, NIPAL1, ITIH4, DNASE2B, SERPINA4, CLYBL, CYP51A1, KDELR3, LACTB, PANX2, TUSC3, GRAMD2B, CLDN3, HSP90B1, SLC16A13, NDUFB3, CKS2, AADAT, SEC61G, BPNT1, LBP, PDIA3, FAM89A, KLHL8, AMIGO3, NHSL1, IGFBP1, TMED7, MVK, GSTA1, PPIB, IFI27L2, AMIGO2, CEBPB, CDHR5, CA3, NUGGC, ABCG2, LPGAT1, CENPU, RAB17, IFITM3, MMUT, CELA2A, FPGS, BHLHE40, SOCS2, RGS16, NADK2, PER2, LPIN1, ARRDC3, VAT1, ACOT13, DNAJC3, MUC13, IVNS1ABP, AHR, TOM1L1, LIPG, ACSL3, CLDN15, LCN2, NPC1L1, HNF1B, PAPSS2, PER1, PHYHD1, S100A9, FMO5, MAGT1, HBB, GARNL3, SLC25A47, SNTB1, PARVB, GLIS2, ZFP36, SMAD3, THRSP, CAPN5, ACADL, CDK5RAP2, DOK7, MOXD1, CES3, ABHD1, NOL3, LRRC8A, GALP, RRAS, FOXA2, DNAJB9, FABP3, MDH1, SERPINA7, B3GNT9, ETNPPL, ST7, GPT2, SESN2, NUCB2, GPR39, PMM2, BBIP1, S100A12, GADD45G, FBP1, PLK2, LGR4, EXTL1, WFDC1, GMPPB, TES, LYPD1, EAF1, CRIM1, DNAJB11, CDK2AP1, ATIC, USH1C, LPCAT3, CCR5, STEAP3, CA14, ABHD17C, LAMB1, MAMDC2, IGF1, NDUFAF5, TDP2, TMEM181, KIFC3, SGCD, CCDC167, PPP1R10, MPDZ, TXNIP, PLPP4, SLC13A5, OPTN, ACAA2, ADM2, EGR1, BATF3, SLC16A5, PGRMC2, STT3A, ANGPTL7, VWA3B, CELSR1, PNRC2, RORC, TTC27, HAL, DUSP1, TOB1, CLDN12, KLF11, OAT, TMEM258, VGLL4, OSTC, TMED2, KLF10, HSD17B7, ERO1B, FZD4, GDNF, AGPAT5, SELENOM, SLCO2A1, PIBF1, CCNYL1, PPP1R3C, MMD, SGK2, NOCT, ATP7B, BIN1, PKP4
Column: 12864_2015_1283_MOESM2_ESM.xls-Table_S3-Symbol

Genes (544): ZFAND5, ARHGEF10, CYP4A11, TMEM181, SOCS1, PALMD, SIK1, AVPR1A, XCL1, FOXA2, LBP, AOX1, TECTB, PON2, SAMD1, SEBOX, ERO1B, TMEM14A, CTTN, PDIA3, HLA-G, COL6A1, CENPU, CALR, HSPB2, OSTC, SUGCT, HSD17B13, ACAA2, GRAMD1C, PPP1R3G, NECTIN1, MVK, H1-3, GSTM3, KLHL8, APOL3, CYP51A1, NPC1L1, PER1, IFI27L2, LOXL4, PARVB, ADM2, UBAP2, GPCPD1, NHSL1, CKB, ACSM5, GAS1, CLDN14, SLC37A4, GNPNAT1, TFRC, SLC13A5, MED18, DNAJC3, AZGP1, TRAF1, CES1, SPIN1, DNAAF6, MMP1, RTP3, SPATS2L, CAV2, GYS2, ABCB4, FARSB, SLC16A6, ARL2, NDUFB3, SLC16A10, CCDC85C, CSKMT, EMC8, OAT, PPP1R10, BIN1, ATP7B, CELSR1, STEAP3, LPCAT3, NUGGC, UPF2, MPDZ, COMT, GMPPB, THBS1, SEPSECS, PDCD1LG2, CRB3, GADD45G, STYK1, DHDH, CHL1, SULT1C3, TLR5, NADK2, PDE8B, HSPA8, SLC25A25, REEP6, BPNT1, PANX2, GDNF, ACADL, KLF11, FABP5, AKTIP, MAPK6, LGR4, PMM2, CYP4F2, ANKRD9, RASD1, NOCT, MYC, SLC13A3, AMIGO3, C1QTNF7, FBP1, SLC25A30, VPS13D, SPINK2, CA3, GSTA1, PKP4, RRAS, MARVELD3, SERPINB9, UGT2B4, CCR5, LPO, HSD17B2, PHGDH, TMEM258, SLC27A4, HJV, UBALD1, ALB, GSTA3, WDR91, CDHR3, SERPINA4, LEPR, WFDC1, PLCG2, S100A8, LPIN1, PRAP1, HEATR1, PIK3C2G, ITPKA, ACAD8, ABCG2, ABCA8, TLE1, CEP128, SLC19A2, PTPN1, USP2, NEK7, HBB, EPG5, HYOU1, MMD, CYP2C18, SLC20A1, IL33, EPOR, BATF3, TTC17, GSTT1, IFITM1, MFSD2A, MT1E, STAB2, BTC, PHYHD1, ALAS2, PSMD14, MT3, PAPSS2, GSTA4, FMO5, KDELR3, DNAJB11, NOL3, CYP4F3, SLC38A1, PROSER2, DNASE1L1, DBNDD1, MAGT1, VWA3B, HERC4, CDK2AP1, IFT81, DERL3, DTNB, SERPINA3, ADIPOR2, TOM1L1, PYY, RGS14, C3orf52, CRP, TXNL4B, RAP2C, MAFF, CCDC137, PPARGC1A, ARG2, NOB1, AKAP7, JUN, PLK2, ABCE1, PIBF1, TMED7, FOXO1, RORC, CRIM1, GAS2L1, PPIB, SLC16A5, PPP1R3B, LRRC8A, FAM241B, DGAT2, SLC6A20, ITIH4, TFCP2L1, CXCL2, PDIA4, DNASE2B, SDF2L1, CES3, EAF1, DOK7, MTHFS, FDPS, SOCS2, BANK1, CYP2J2, MCOLN3, CDK5RAP2, SCD, PSMG2, CHKA, EGR1, AHSP, GARNL3, TXNIP, BRAP, IGLL5, IFITM3, TCIM, TSPAN6, MYCN, HAL, SAA1, BHLHE40, CRELD2, HSPB1, FADS2, PABPC4, CYP2E1, LAMA3, AHR, MRPS14, KIFC3, SPCS1, ISCA2, SRP9, SLC68A1, TAX1BP3, BTG2, CEBPB, LIPG, UGT1A3, ATOSA, LCN2, ALDOB, ANKS4B, VIL1, TAT, FAM89A, MX2, PDIA6, MOXD1, TUSC3, LTBP1, MLEC, CLDN12, NCF2, KRT18, SMIM8, NR0B2, APOA4, CNST, SERPINA7, SLC30A10, SYCP3, C11orf52, TMPRSS2, ST3GAL6, ENHO, ZNF106, NDUFAF5, INSIG1, SELENOM, LRRC45, PPTC7, HBA2, TOB1, SMIM1, LTBP4, MAPKAPK2, CAMP, VGLL4, RGS16, ID2, SREBF1, RBP5, FOS, RHOU, LACTB, CCN6, MCRIP2, CYP4V2, FPGS, SULT1A4, TAF13, TOR1AIP2, LPGAT1, HMGCS2, REEP3, TMEM167A, HSD17B7, RPF2, HERC6, MSX1, CYP1A2, FOXP2, RAB30, PNPO, SNCG, APOA2, CALCOCO1, PITPNA, COMMD3-BMI1, HNF1B, PDK4, CCNYL1, CLDN4, NFKBIA, DNAJB9, VAT1, ALOX5, MT2A, NNMT, CLDN7, LYPD1, SIK3, PDZK1IP1, TBCK, NUCB2, PRR29, CRIP2, GLUL, FZD5, ATL3, ZFP36, CDCA7L, SLC25A45, SULT2A1, CYP2A6, AMDHD1, C4BPA, GGCT, ETNPPL, BCL2L1, MUC13, GPC6, SLC16A13, CA2, SFXN1, GPR39, TMED2, DEPP1, SMLR1, DIRAS2, SLC25A47, TIMM21, ERRFI1, YAE1, DNAJC12, IL17D, PON1, S100A9, TDP2, PPP1R3C, B3GNT9, MBIP, ASB4, DHPS, TOMM5, AADAT, SLC1A4, POSTN, CKS2, PPM1H, ATXN7, AJUBA, RAD51B, THRSP, RFT1, MMRN2, PTP4A1, PCSK9, CYP2B6, S100A12, CDHR5, GALP, ANGPTL7, CCL16, LMO7, ZBTB10, KLF9, LAD1, LAMB1, ABHD1, MT1X, ACSL3, MAFB, ACYP1, CDKN1A, CCDC167, COG7, HDAC4, CA14, KLF10, HSP90B1, SDS, CYP1A1, FZD4, OR5AK2, SERINC2, MTFP1, RAB17, HBM, MDH1, FAM131A, EEPD1, CRYAB, ACMSD, RHOB, IGF1, ARRDC3, MCM5, USH1C, CAMK2N1, IER2, STT3A, GNLY, IGFBP1, SLCO2B1, SERF1A, PGLYRP2, SGK2, PER2, GCK, ATF3, LRG1, CELA2A, SNTB1, C2orf76, PYCARD, FETUB, TTC27, MANF, LHFPL6, SLC2A4, SEC61G, ENTPD8, ABHD17C, HCAR1, TUFT1, RDH11, SMIM10, GSTP1, YWHAG, RASL11B, MIOX, MTRFR, EXTL1, AK6, PKD2, PLPP4, VPS41, ACOT13, APOL6, AGPAT5, NIPAL1, AMIGO2, LSMEM2, SESN2, YIF1B, DZANK1, RNF152, TSPAN12, GPX3, PILRA, NDUFA6, GPT2, AQP9, NAT1, ACSL4, UQCC1, NMRAL1, CLDN15, CYP3A4, DUSP1, CBR4, SULT1B1, CGNL1, MAMDC2, TTPA, GPAM, MCF2L, AACS, OPTN, MEGF9, MYCL, GRAMD2B, PGRMC2, LRRC2, CAPN5, TMEM70, CLEC4F, FUOM, HSD3B1
Column: 12864_2015_1283_MOESM2_ESM.xls-Table_S3-BlastSymbol

Paper: PMC4328429 (part 3 of 4)
